Source: Rummagene, which extracts columns of genes from supplementary tables. Genes are given as human symbols even where the study used another organism, and not in the table's order.

Genes (24): ARAF ARHGAP1 DIRAS2 GEM GNAQ GRM1 LYN MAPK13 MAPK14 PAK5 PIK3R1 PIP5KL1 PSKH2 PTK2 PTK6 PTPN11 RAB22A RAB23 RAB2A RAF1 RAPGEF1 RASIP1 REM1 S1PR2
Column: v1.xml-Table_1-Gene_Symbol

Paper: PMC2634606
